Paper: PMC13657166
Source: Rummagene, which extracts columns of genes from supplementary tables. Genes are given as human symbols even where the study used another organism, and not in the table's order.

Column: BLOODA_ADV-2026-020704-mmc3.xlsx-Oncopanel-Supplemental_Table_S2_Genes_included_in_the_cancer_genes_and_fusion_oncopanel
Genes (146): AKT1, CDKN2B, GNA11, MLH1, RAD50, RICTOR, RAF1, PMS2, CCNE1, RB1, HNF1A, NRAS, MYD88, RAD51, PTEN, PALB2, IDH2, H3C2, PPARG, KIT, KRAS, MAGOH, AKT3, CHEK1, PIK3CB, ESR1, MYC, JAK2, EGFR, SPOP, TSC1, SMARCB1, CTNNB1, NOTCH1, AR, MAX, RET, NF1, FANCI, FGFR3, MRE11, TP53, MAPK1, FGFR1, NTRK2, CHEK2, NFE2L2, TOP1, MSH6, H3-3A, HRAS, CREBBP, PTPN11, AXL, BAP1, IGF1R, RNF43, SMAD4, ERBB3, SETD2, CDK12, GNAQ, ARID1A, FANCD2, RAC1, JAK3, BRAF, RHOA, NTRK1, BRCA1, RAD51D, MET, CDK4, MDM4, IDH1, KNSTRN, FLT3, NF2, CDKN2A, FANCA, PTCH1, RAD51B, MTOR, PDGFRB, ERCC2, RHEB, SF3B1, ALK, EZH2, CBL, TERT, SLX4, ROS1, FBXW7, MSH2, MYCN, SMO, KDR, ERBB4, MAP2K2, SRC, GNAS, MAP2K1, MED12, FGFR2, SMARCA4, MYCL, STAT3, RAD51C, POLE, NOTCH2, XPO1, ATM, PPP2R1A, BTK, MAP2K4, FOXL2, PDGFRA, BRCA2, CDK2, NBN, NOTCH3, GATA2, CDKN1B, CCND3, U2AF1, ATRX, FGF3, AKT2, PIK3R1, PIK3CA, CCND1, ATR, STK11, FGF19, DDR2, NTRK3, TSC2, FGFR4, ARAF, ERBB2, CCND2, CSF1R, JAK1, CDK6, MDM2

Column: BLOODA_ADV-2026-020704-mmc4.xlsx-Sheet1-Supplemental_Table_S3_Myeloid-related_genes_included_in_the_hematopanel
Genes (79): KDM6A, TP53, BRAF, DDX41, JAK1, SF1, CBLB, CREBBP, IL2RG, GFI1, STAG2, IDH2, PML, FBXW7, IDH1, CSF3R, DNMT3A, GATA2, PTPN11, SH2B3, SETBP1, PRPF40B, ETV6, CBLC, BCOR, PTEN, BCORL1, ASXL1, CEBPA, ETNK1, MPL, FLT3, SRSF2, CUX1, NRAS, NF1, HNRNPK, KMT2A, U2AF1, ANKRD26, BRINP3, SF3A1, KRAS, PAX5, NOTCH1, GATA1, SMC1A, STAT5A, EZH2, STAT5B, CBL, STAT3, SMC3, KIT, JAK2, IKZF1, WT1, JAK3, TET2, ASXL2, ELANE, NPM1, TERT, RARA, STAG1, IL7R, PHF6, ZRSR2, GNAS, PIGA, SUZ12, EED, SF3B1, HRAS, RAD21, MAP2K1, U2AF2, CALR, RUNX1

Column: BLOODA_ADV-2026-020704-mmc5.xlsx-Hoja1-Unnamed_0
Genes (31): CSF3R, PAX5, PHF6, SMC1A, TET2, RUNX1, BCOR, MPL, ANKRD26, ASXL1, CBL, ZRSR2, CALR, STAG2, NPM1, GATA2, KMT2A, SRSF2, SETBP1, WT1, DNMT3A, SF3B1, IDH1, ETV6, U2AF1, PTPN11, NF1, NRAS, IDH2, EZH2, CUX1
